Paper: PMC7541902
Gene lists read by software from the paper's tables and supplementary files (Rummagene). Names were converted to human gene symbols, whatever the organism studied; row order is not kept.

Column: Table_1.XLSX-coelacanth_GPCR-Symbol
Caption: site rule using CLC Main Workbench (QIAGEN). Sequence references and annotations are provided in **Supplementary Table 1**  References of melatonin-receptor sequences used for phylogenetic analysis. The table provides the species names, gene prediction/annotation, names, identifiers, and locus references  Click here for additional data file
Genes (14): MC3R, MC5R, LPAR5, GPR52, MC1R, LPAR4, OPN3, LPAR6, OPN5, ADORA2B, OPN1SW, ADRB1, GPR21, ADRB3
